Paper: PMC8316433
Source: Rummagene, which extracts columns of genes from supplementary tables. Genes are given as human symbols even where the study used another organism, and not in the table's order.

Column: 41467_2021_24563_MOESM4_ESM.xlsx-Supplementary_Data_2-locus_name; 41467_2021_24563_MOESM5_ESM.xlsx-Supplementary_Data_3-locus_name
Caption: AST GWAS signals (lead variants from either GWAS were identical or shared proxies with r**2**)  Supplementary Data 2
Genes (99): IL38, LIPC, APOH, OR2B11, MAF, IRS1, ELF1, EIF2AK4, PPARG, PEPD, DYNLRB2, GPAM, MERTK, CDK6, HLA-DPB1, PKN2, NEDD4L, MMP15, SH2B3, VEGFA, FNIP1, HNF1B, NIN, NACA, MYH7B, SRM, CHEK2, TNKS, TBC1D8, CYP4F2, TM6SF2, FRK, SLC2A4, BCL2, SLC30A10, MTTP, P2RY2, IRF2BPL, EFHD1, TNFSF10, TRPM7, EPHA2, DSTYK, TRIB1, DGLUCY, PRUNE1, CDH6, TCEA2, EYA1, TGFB1, ZNF827, L3MBTL3, NINJ1, HSD17B13, IRS2, CDKN1A, HKDC1, ERLIN1, CFL2, EFNA5, CCND2, ANO5, IFT80, MTARC1, HFE, GSTM1, FCGR2B, RSPO3, LEKR1, ELL, SLCO1B3, AKNA, KLRC1, SHMT1, ATP8B1, PANX1, SERPINA1, FEZ1, BRD3, SOX4, CX3CR1, ABCG8, LEPR, HPR, DNAH2, WDR91, SPTLC3, ANPEP, SOX6, PTBP1, PNPLA3, IL32, DLG5, PNP, CD276, KRT8, VCPKMT, APOL3, TJP3

Column: 41467_2021_24563_MOESM4_ESM.xlsx-Supplementary_Data_2-closest_protein_coding_gene_to_lead_snp
Caption: AST GWAS signals (lead variants from either GWAS were identical or shared proxies with r**2**)  Supplementary Data 2
Genes (94): HKDC1, WDR91, PNP, SOX6, EFHD1, IL32, CDKN1A, OR2B11, IRF2BPL, SHMT1, ANO5, TRPM7, BCL2, PTBP1, DGLUCY, DLG5, GSS, ELL, PPP1R3B, ELF1, ANPEP, SLC2A4, L3MBTL3, SLC30A10, TCEA2, FRK, MTARC1, ERLIN1, LEKR1, CDH6, HSD17B13, KRT8, CHEK2, CYP4F2, CCND2, PEPD, GPAM, HFE, NIN, SERPINA1, VEGFA, SLCO1B3, RAPGEF6, TRMT10A, KLRC1, SPTLC3, BRD3, EYA1, CX3CR1, SUGP1, PTGES3, CFL2, PPARG, MAF, HNF1B, TNFSF10, LEPR, ATP8B1, EFNA5, DYNLRB2, APOH, CDK6, MERTK, NEDD4L, IRS2, SOX4, ABCG8, SRM, FCGR2B, CD276, TRIB1, PKN2, IRS1, IL38, NINJ1, ARHGEF19, DNAH2, RSPO3, COL11A2, APOL3, TBC1D8, P2RY2, VCPKMT, SRP14, PANX1, MMP15, AKNA, ZNF827, PNPLA3, PRUNE1, TJP3, IFT80, RBBP5, FEZ1

Column: 41467_2021_24563_MOESM4_ESM.xlsx-Supplementary_Data_2-genes_affected_by_moderate_or_high_impact_snps_on_ld_block
Caption: AST GWAS signals (lead variants from either GWAS were identical or shared proxies with r**2**)  Supplementary Data 2
Genes (30): ERLIN1, TBC1D8, P2RY2, HSD17B13, APOL3, TM6SF2, MTTP, ANPEP, PPARG, ATP8B1, GSTM1, L3MBTL3, DSTYK, HFE, GPAM, FRK, SLCO1B3, MMP15, PNPLA3, KLRC4, FNIP1, APOH, WDR91, MTARC1, SH2B3, AKNA, NACA, SERPINA1, SLC30A10, HLA-DPB1

Column: 41467_2021_24563_MOESM4_ESM.xlsx-Supplementary_Data_2-strunz_liver
Caption: AST GWAS signals (lead variants from either GWAS were identical or shared proxies with r**2**)  Supplementary Data 2
Genes (9): CD276, CHEK2, CDH6, HKDC1, EFHD1, EPHA2, WDR91, PANX1, SPTLC3

Column: 41467_2021_24563_MOESM4_ESM.xlsx-Supplementary_Data_2-gtex_liver
Caption: AST GWAS signals (lead variants from either GWAS were identical or shared proxies with r**2**)  Supplementary Data 2
Genes (10): KLRC1, CHEK2, LIPC, PNP, EPHA2, TGFB1, CD276, SOX6, HKDC1, PANX1

Column: 41467_2021_24563_MOESM4_ESM.xlsx-Supplementary_Data_2-gtex_muscle
Caption: AST GWAS signals (lead variants from either GWAS were identical or shared proxies with r**2**)  Supplementary Data 2
Genes (7): EIF2AK4, PNP, EPHA2, EYA1, TGFB1, SLC2A4, IL32

Column: 41467_2021_24563_MOESM4_ESM.xlsx-Supplementary_Data_2-eqtlgen_blood
Caption: AST GWAS signals (lead variants from either GWAS were identical or shared proxies with r**2**)  Supplementary Data 2
Genes (7): PNP, ATP13A1, KYAT3, EDEM2, SUPV3L1, RGS19, WBP4
